Paper: PMC11564116 (part 1 of 2)
Source: Rummagene, which extracts columns of genes from supplementary tables. Genes are given as human symbols even where the study used another organism, and not in the table's order.

Column: 41591_2024_3146_MOESM5_ESM.xlsx-Reynolds_cell_types-Unnamed_1
Genes (28): HLA-DQB1, HLA-DRB1, CD83, RGS1, RPS11, BID, HLA-DMA, RPS29, HLA-DRA, CXCR4, SAT1, HLA-DRB5, LSP1, IL4I1, RPL27A, GPR183, CYTIP, SYNGR2, HLA-DPA1, HLA-DQA1, CSF2RA, SEC61B, SRGN, PLEK, HLA-DPB1, NAP1L1, CD74, GNA15

Column: 41591_2024_3146_MOESM5_ESM.xlsx-Reynolds_cell_types-Unnamed_4
Genes (30): CST3, HSPA1B, FCER1A, PLAUR, AIF1, HLA-DPB1, HLA-DPA1, FCER1G, GPR183, CD74, RGS2, DNAJB1, HLA-DRB5, HLA-DMA, HLA-DQA1, RGS1, LGALS2, CLEC10A, HSPA1A, HLA-DRB1, SGK1, HSP90AA1, HLA-DQB1, IL1R2, LYZ, CXCL8, HSPA6, CD83, HLA-DRA, LST1

Column: 41591_2024_3146_MOESM5_ESM.xlsx-Reynolds_cell_types-Unnamed_7
Genes (30): MMP14, MT2A, CFH, SERPINE2, TNFAIP6, CRISPLD2, PDPN, CFD, PLPP3, AEBP1, IGFBP4, SLC39A14, NAMPT, SOD2, PTGES, GYPC, COL6A2, MMP2, SERPING1, NNMT, VCAN, APOD, THBS2, CTSL, DCN, SELENOM, C1S, CTSK, C1R, COL6A1

Column: 41591_2024_3146_MOESM5_ESM.xlsx-Reynolds_cell_types-Unnamed_10
Genes (29): CTSK, CCDC80, C1R, MFAP4, COL3A1, ADIRF, GEM, COL6A2, PLPP3, SFRP2, DCN, NNMT, MT1M, SERPINF1, MMP2, C1S, SERPING1, VIM, CFD, LUM, COL1A1, PMP22, COL6A1, DPT, TNFAIP6, CFH, APOD, COL1A2, VCAN

Column: 41591_2024_3146_MOESM5_ESM.xlsx-Reynolds_cell_types-Unnamed_13
Genes (30): C1S, CFH, MEDAG, CFD, COL6A1, PTGES, NNMT, BNIP3L, C1R, DCN, IGFBP7, PLPP3, SOD2, IL6, C3, TNFAIP6, MMP2, SELENOM, FGF7, COL6A2, PDPN, MT2A, AEBP1, THBS2, SLC39A14, GYPC, CTSL, ABI3BP, CRISPLD2, SERPINE2

Column: 41591_2024_3146_MOESM5_ESM.xlsx-Reynolds_cell_types-Unnamed_16
Genes (29): CYTIP, IL7R, SRGN, TNFRSF18, FXYD5, CD53, SYTL3, CD69, PRF1, PRKX, JAML, PLAC8, CD7, CTSW, CD96, FCER1G, IKZF1, XCL2, ACAP1, STK17B, GNLY, XCL1, TSC22D3, SARAF, AHI1, PTPRC, AREG, RAC2, KLRB1

Column: 41591_2024_3146_MOESM5_ESM.xlsx-Reynolds_cell_types-Unnamed_19
Genes (30): PTPRC, SARAF, ALOX5AP, NKG7, CXCR4, SYTL3, KLRB1, LEPROTL1, KLRC1, FCER1G, XCL2, XCL1, FYN, CD7, CD69, AREG, GNLY, CD247, IFITM1, CTSW, RAC2, IFITM2, CD96, CEMIP2, GZMA, ARHGDIB, PRF1, PIK3R1, SRGN, KLRD1

Column: 41591_2024_3146_MOESM5_ESM.xlsx-Reynolds_cell_types-Unnamed_22
Genes (28): FXYD5, LMO4, JAML, IL7R, PPP2R5C, PBXIP1, ARHGDIB, CXCR4, EVL, SARAF, IL32, LAPTM5, LEPROTL1, CD52, S100A4, SPOCK2, SRGN, TSC22D3, CD48, CD37, STK17B, NCOR2, PTPRC, RORA, TXNIP, LTB, KLRB1, CD69

Column: 41591_2024_3146_MOESM5_ESM.xlsx-Reynolds_cell_types-Unnamed_25
Genes (28): GPR157, REL, CSF2RA, SERPINB9, FNBP1, HLA-DPA1, CYRIA, CD83, KYNU, MT-ND4, RGS1, CD74, SAT1, ST8SIA4, CST7, HLA-DRB1, GPR183, BCAT1, MYO1G, HLA-DRA, CCR7, SAMSN1, CXCL8, HLA-DPB1, COXFA4L3, CCL22, HLA-DQA1, MAP4K4

Column: 41591_2024_3146_MOESM5_ESM.xlsx-Reynolds_cell_types-Unnamed_28
Genes (30): CD207, TBC1D4, CPVL, CRIP1, HSPA1A, TYROBP, RGS1, S100A4, FCER1A, ACOT7, HLA-DRB5, HLA-DQA1, DBI, CD83, HSPA1B, FCGBP, HPGDS, S100B, HLA-DPB1, CD52, AIF1, LST1, HLA-DQB1, HLA-DRA, HLA-DRB1, HLA-DPA1, HLA-DQB2, CD1A, HLA-DQA2, CD74

Column: 41591_2024_3146_MOESM5_ESM.xlsx-Reynolds_cell_types-Unnamed_31
Genes (30): MTSS1, HSPA1A, FCGBP, CORO1C, CYRIA, CD74, S100A4, HLA-DQA1, SPI1, HLA-DQB1, HLA-DRA, CD83, COXFA4L3, LST1, HLA-DPB1, HLA-DRB1, RGS2, HSPA1B, ACOT7, SGK1, CCL22, HLA-DRB5, CD207, HLA-DPA1, LCP1, HLA-DQB2, HLA-DQA2, GPR183, RGS1, GNA13

Column: 41591_2024_3146_MOESM5_ESM.xlsx-Reynolds_cell_types-Unnamed_34
Genes (30): TYROBP, MAP4K4, SEC61B, SQLE, HLA-DPB1, TALDO1, CD74, CYRIA, HLA-DQB1, RALA, HLA-DRB1, RGS1, CCL22, GPR183, ACOT7, TXN, CST7, HLA-DQA1, CMTM6, TMSB4X, HLA-DRB5, CD83, COXFA4L3, MMP9, MTSS1, HLA-DRA, DAPP1, GPAT3, HLA-DPA1, HLA-DQB2

Column: 41591_2024_3146_MOESM5_ESM.xlsx-Reynolds_cell_types-Unnamed_37
Genes (30): SERPINB9, IDO1, ACOT7, LAMP3, COXFA4L3, MMP9, KYNU, GPR183, TXN, CCL22, LAD1, TBC1D4, SEC61B, HLA-DRB5, CCR7, HLA-DPB1, HLA-DQA1, GPR157, CD74, HLA-DRA, HLA-DQB1, HLA-DPA1, RAMP1, CST7, HLA-DRB1, HLA-DQB2, CD83, MTSS1, ITM2C, CYRIA

Column: 41591_2024_3146_MOESM5_ESM.xlsx-Reynolds_cell_types-Unnamed_40
Genes (30): CAVIN2, ARL4A, VIM, CLDN5, ID3, MMRN1, SNCG, TFPI, RAMP2, HSPB1, CCL21, TM4SF1, TIMP3, NNMT, EFEMP1, SOX4, TFF3, PLPP1, PPFIBP1, IGFBP7, HSPA1A, CRIP2, ECSCR, GNG11, FABP4, ADIRF, FABP5, CCL2, GADD45B, LYVE1

Column: 41591_2024_3146_MOESM5_ESM.xlsx-Reynolds_cell_types-Unnamed_43
Genes (30): CNN3, ANGPT2, SLC39A14, SOD2, CLDN5, NNMT, TFPI, STMN1, SDCBP, CD200, ACTN1, AKR1C1, APP, PPFIBP1, MMRN1, NUPR1, DEPP1, HEBP1, STOM, CD59, IGFBP7, TM4SF1, CNKSR3, AKR1C3, SNCA, PDLIM4, IFITM3, PDPN, CCL21, TFF3

Column: 41591_2024_3146_MOESM5_ESM.xlsx-Reynolds_cell_types-Unnamed_46
Genes (30): CPA3, RAC2, GCSAML, SH3BGRL3, RGS13, RARRES1, LAPTM5, CMA1, TPSAB1, LGALS3, RHEX, HPGD, LAT, LXN, S100A6, S100A4, IL33R, CTSG, FCER1G, GLUL, HPGDS, RGS2, KIT, HDC, CALB2, GATA2, TPSB2, MS4A2, SMYD3, VWA5A

Column: 41591_2024_3146_MOESM5_ESM.xlsx-Reynolds_cell_types-Unnamed_49
Genes (30): HLA-DRA, MS4A7, FCER1G, FTH1, GLUL, EMP3, PSAP, ABCA1, RNASE1, CTSL, S100A9, CXCL8, CD163, MAFB, TYMP, FTL, SRGN, TYROBP, CTSZ, SPI1, CTSB, LILRB4, CD68, COXFA4L3, TGFBI, PLD3, C1QC, C1QB, C1QA, MMP9

Column: 41591_2024_3146_MOESM5_ESM.xlsx-Reynolds_cell_types-Unnamed_52
Genes (30): FCGR2A, DNAJB1, HSPA1B, RNASE1, CD83, HLA-DRB1, CD68, TYROBP, AIF1, HSPA6, EMP3, HLA-DRA, FTL, CXCL3, GADD45B, C5AR1, MS4A6A, HSPH1, PLEK, CXCL2, HSPA1A, CXCL8, CCL3, HSPB1, FGL2, CCL4, GPR183, HSP90AA1, FCER1G, CTSZ

Column: 41591_2024_3146_MOESM5_ESM.xlsx-Reynolds_cell_types-Unnamed_55
Genes (30): CYB561A3, TYRP1, CDC42EP3, GPM6B, BCAN, DCT, QPCT, PMP22, HMG20B, PLP1, INPP4B, PEBP1, TRPM1, IGFBP7, CAPN3, RAB32, TYR, MLANA, PMEL, EMP3, GPR143, KIT, APOE, ST3GAL4, VIM, CRABP1, VAT1, PCSK2, STMN1, MITF

Column: 41591_2024_3146_MOESM5_ESM.xlsx-Reynolds_cell_types-Unnamed_58
Genes (30): LSP1, GPR157, CST7, HLA-DQA1, CD74, CD83, REL, TXN, DUSP5, HLA-DRB1, ANXA6, TBC1D4, HLA-DPA1, CCL22, MYO1G, RGS1, HLA-DPB1, HLA-DQB1, TMSB4X, CSF2RA, DAPP1, BIRC3, FSCN1, MARCKSL1, HLA-DRA, IDO1, CCR7, ID2, SYNGR2, LAMP3

Column: 41591_2024_3146_MOESM5_ESM.xlsx-Reynolds_cell_types-Unnamed_61
Genes (30): LYZ, CTSB, CXCL8, CD68, IL1B, MS4A7, RNASE1, THBS1, EREG, CXCL16, TYROBP, FCER1G, MMP9, COXFA4L3, TIMP1, CTSL, CXCL2, PID1, TNFRSF1B, FTH1, CXCL3, PLA2G7, PLAUR, FTL, HLA-DRA, CD14, PILRA, CXCL5, ANPEP, SRGN

Column: 41591_2024_3146_MOESM5_ESM.xlsx-Reynolds_cell_types-Unnamed_64
Genes (30): CD7, CD247, GZMA, FCER1G, SH2D1B, ITGB2, PYHIN1, HCST, PTPRC, CHST12, APMAP, KLRD1, CCL4, SH2D2A, NKG7, GZMB, FCGR3A, PLAC8, RAC2, CCL5, FGFBP2, CST7, GZMH, KLRB1, PRF1, CTSW, WIPF1, CMC1, GNLY, CD48

Column: 41591_2024_3146_MOESM5_ESM.xlsx-Reynolds_cell_types-Unnamed_67
Genes (30): ZNF503, EDNRA, PTGES, PRKAR1A, COL6A2, IFITM1, KCNE4, MGP, ADAMTS4, SELENOM, SMIM3, EPAS1, RGS5, PDGFRB, TFPI, HIPK2, CALD1, COL4A2, EDNRB, COL4A1, ZFP36L1, CPE, BNIP3L, CNN3, C1R, PLIN2, COXFA4L2, PLPP3, IFITM3, IGFBP7

Column: 41591_2024_3146_MOESM5_ESM.xlsx-Reynolds_cell_types-Unnamed_70
Genes (30): SPARC, SOCS3, MT1A, RGS16, LHFPL6, ADIRF, GADD45B, ACTA2, CALD1, ADAMTS1, TIMP3, MGP, TPM1, MFGE8, PRRX1, RGS5, MT2A, TCIM, GEM, PHLDA1, TAGLN, TINAGL1, IL6, PLPP3, CCL2, CRISPLD2, TPM2, MYL9, MT1M, IGFBP7

Column: 41591_2024_3146_MOESM5_ESM.xlsx-Reynolds_cell_types-Unnamed_73
Genes (23): JCHAIN, SSR4, GNG7, FNBP1, LY9, CD27, MZB1, HERPUD1, DERL3, CYTIP, HSPA1B, HSPA1A, FKBP11, CXCR4, ANKRD28, HSP90AA1, SEC11C, DNAJB1, CD79A, NSD3, TMEM156, PIM2, CYBA

Column: 41591_2024_3146_MOESM5_ESM.xlsx-Reynolds_cell_types-Unnamed_76
Genes (30): IRF6, AQP3, S100A16, RPLP1, PKP1, SFN, CCL27, CSTA, LGALS7B, DMKN, KRT1, LY6D, FGFBP1, RHOV, KRTDAP, TRIM29, JUP, DSG1, FXYD3, DSC3, S100A14, PERP, KRT10, CLDN1, SBSN, SERPINB5, LYPD3, TACSTD2, DSP, RPS18

Column: 41591_2024_3146_MOESM5_ESM.xlsx-Reynolds_cell_types-Unnamed_79
Genes (30): RPLP1, TNFRSF12A, LIMA1, COL17A1, TACSTD2, CCL27, DSC3, TNS4, IL18, SYT8, DSP, S100A2, FXYD3, CAV1, RND3, SFN, SERPINB5, DST, PERP, KRT14, IGFBP3, KRT15, LGALS7B, C19orf33, CXCL14, KRT5, HOPX, POSTN, SERPINB2, CLDN1

Column: 41591_2024_3146_MOESM5_ESM.xlsx-Reynolds_cell_types-Unnamed_82
Genes (30): ECM1, FGL2, ID1, JAM3, DCN, ADIRF, SERPING1, PDGFRL, PRRX1, CFH, ID3, CNN3, LTBP4, DKK3, C1S, APOD, CST3, SDCBP, IFITM3, AKR1C1, SFRP4, IGFBP7, TFPI, CYP1B1, LUM, CALD1, LAPTM4A, FGF7, S100A6, PTGDS

Column: 41591_2024_3146_MOESM5_ESM.xlsx-Reynolds_cell_types-Unnamed_85
Genes (29): H3-3B, MYC, RGS16, PPP1R15A, PHLDA2, RASD1, PHLDA1, NR4A1, VASN, GEM, ZNF503, FOS, CCL2, GADD45B, SOCS3, MTHFD2, KLF10, JUNB, TCIM, MT1A, BRD2, PRRX1, ICAM1, GJA4, ATF3, CXCL2, TUBB2B, ID3, CXCL3

Column: 41591_2024_3146_MOESM5_ESM.xlsx-Reynolds_cell_types-Unnamed_88
Genes (28): CLEC2D, RAC2, CD3E, CD8A, LEPROTL1, CXCR4, LAPTM5, CD48, CD3D, CYBA, CD2, ARHGDIB, CD96, NKG7, LCK, NCOR2, SARAF, CD7, TMSB4X, CCL5, IFITM2, PTPRC, TSC22D3, JAML, CTSW, SRGN, CD69, CD52

Column: 41591_2024_3146_MOESM5_ESM.xlsx-Reynolds_cell_types-Unnamed_91
Genes (29): FYB1, TRAT1, ARHGDIB, CD69, IL7R, EML4, CLEC2D, CD2, TSC22D3, FXYD5, CD52, CD3E, LAPTM5, BATF, TXNIP, CXCR4, ALOX5AP, ZFP36L2, CD3D, NR3C1, CD96, SPOCK2, JAML, SARAF, LTB, EVL, CD37, PTPRC, LEPROTL1

Column: 41591_2024_3146_MOESM5_ESM.xlsx-Reynolds_cell_types-Unnamed_94
Genes (29): TSC22D3, LAT, FYB1, CTSC, CD247, CD3D, CD37, BATF, CARD16, ARHGDIB, S100A4, SARAF, CD2, SPOCK2, CD52, NCOR2, EVL, CD7, LCK, LEPROTL1, CD3E, IL32, FXYD5, PTPRC, CLEC2D, CTLA4, TIGIT, CD27, PBXIP1

Column: 41591_2024_3146_MOESM5_ESM.xlsx-Reynolds_cell_types-Unnamed_97
Genes (30): DSTN, PKIG, EMCN, IFI27, SPARC, CALCRL, GNG11, TCF4, APP, MCTP1, PLS3, MYLK, RCAN1, TM4SF1, ESAM, CLIC4, IGFBP7, CD200, PLVAP, ENG, MRPL33, SPRY1, PNP, ADGRL4, UPP1, RHOC, WWTR1, ANGPT2, C1orf21, SPARCL1

Column: 41591_2024_3146_MOESM5_ESM.xlsx-Reynolds_cell_types-Unnamed_100
Genes (30): UPP1, ACTN1, ECSCR, ENG, PECAM1, SPARCL1, PLVAP, IFI27, TCF4, STING1, ADGRL4, PRSS23, RCAN1, ZNF385D, MGST2, PDLIM1, TM4SF1, EMCN, MRPL33, WWTR1, CD9, COL15A1, RHOC, DEPP1, IGFBP7, GNG11, SPARC, SERPINE1, ESAM, PNP

Column: 41591_2024_3146_MOESM5_ESM.xlsx-Reynolds_cell_types-Unnamed_103
Genes (30): HSPA1B, GNG11, RGS16, BCAM, ADIRF, TSPAN7, VIM, AQP1, SOCS3, IFI27, GADD45B, CLU, ZFP36, SELE, PECAM1, CD34, PLVAP, TM4SF1, LMCD1, EMCN, ID3, IFITM3, ACKR1, CCL14, ICAM1, NEDD9, HSPA1A, SPARCL1, PDLIM1, RND1

Column: 41591_2024_3146_MOESM5_ESM.xlsx-Reynolds_cell_types-Unnamed_106
Genes (29): LAMP3, TYROBP, MYO1G, CD83, SAMSN1, SERPINB1, HLA-DRB1, CD74, HLA-DQA1, IL4I1, SERPINB9, CCL22, INHBA, CXCL16, COXFA4L3, SAT1, ID2, SRGN, SLC7A11, HLA-DRA, IDO1, CCR7, REL, CXCL8, CSF2RA, G0S2, GPR183, KYNU, HLA-DPB1

Column: 41591_2024_3146_MOESM5_ESM.xlsx-Reynolds_cell_types-Unnamed_109
Genes (30): HLA-DRB5, CSF2RA, SYNGR2, TMSB4X, SRGN, HLA-DQA1, IL4I1, CCL22, HLA-DRB1, BIRC3, SERPINB1, LSP1, LAMP3, TXN, HLA-DQB1, CCR7, SAT1, COXFA4L3, GPR183, CD74, REL, CST7, HLA-DRA, HLA-DPB1, IDO1, CD83, TYROBP, ARRB2, HLA-DPA1, MYO1G

Column: 41591_2024_3146_MOESM5_ESM.xlsx-Reynolds_cell_types-Unnamed_112
Genes (30): TMSB10, OSTF1, CSF2RA, TXN, GPX4, TYROBP, CCL22, HLA-DPB1, CCR7, GPR157, MARCKSL1, IDO1, CRIP1, SEC61B, BIRC3, CST7, ARRB2, ALDH2, LSP1, CD74, SYNGR2, RAB9A, HLA-DPA1, NUB1, FSCN1, LAMP3, MYO1G, PFN1, ANXA6, ACTB

Column: 41591_2024_3146_MOESM5_ESM.xlsx-Reynolds_cell_types-Unnamed_115
Genes (30): MT1E, TPPP3, RPS24, KRT5, DSP, KRT10, LY6D, COL17A1, S100A14, KRT14, KRT1, MT2A, AQP3, CXCL14, CCL27, DSC3, PERP, RPL10A, HOPX, SERPINB5, FXYD3, TRIM29, DMKN, MT1X, S100A2, PLP2, RPLP1, SFN, MT1G, LGALS7B

Column: 41591_2024_3146_MOESM5_ESM.xlsx-Spatial_all_cluster_genes-gene
Genes (2300): FLNB, SPI1, FCGBP, BICDL1, IQGAP1, COX7A2, SGPL1, CD163, GPT2, MFSD12, PTPRE, NCK2, ADAMTS5, CCDC88B, KCNIP2, AUTS2, RMND5A, PSMA2, IFITM3, DYNLL2, DHCR24, EIF3M, DRAM1, CCL27, GZMB, KRT5, EIF3D, NUMA1, EFNA3, NCCRP1, TTC39A, ACTB, POLR2L, FLOT2, HNRNPH1, PPP1R18, BPIFC, PA2G4, SEM1, SCGB2A2, TYMP, PPP1R13L, COL18A1, GNG12, ANXA6, FGFR1, PRRG4, PGLYRP3, CD44, LANCL1, NHERF2, JAG1, CERS3, SDR9C7, EVL, MAL2, LAMC1, CHI3L2, TFCP2L1, ZMIZ1, TXN, GGH, HNRNPUL1, ARL4A, ALDH3B2, MAF, C1orf116, SYNPO, CNN3, EXOSC7, CYTH4, PDHA1, ARPC2, GATA3, TFRC, RTN4, PRKAR2B, HSPD1, IFI27, CDCP1, YAP1, ITGA4, CD52, DMKN, BHLHE40, PLIN1, EGR3, PPP2R1B, TPRG1, WDR1, CSNK2B, SMARCE1, TNS4, BICD2, PLIN3, THBD, SAMHD1, RANGAP1, ZBTB7B, DBI, EPS8L2, NHERF1, SEMA3C, GRK2, KIF1B, SULF2, SRSF3, PLEK, CLCA2, CXCL9, KPLCE, APOL6, RNF141, MATR3, CYB5A, STK10, NRBP2, FLG2, MEGF6, BARX2, CXCL14, GNA11, SHMT2, IER3, LSR, MGST1, SNX21, CD53, TBC1D4, PLEK2, CBFB, LMCD1, SRSF1, STAP2, FBP1, LCE3E, DTX3, MMP7, S100A14, SORT1, ABCA12, ZNF385A, ENO1, ITGAX, ECE1, TTC3, TSPAN7, PTPN6, TNNT1, IL17RC, SCD, DUSP7, TKT, PLCXD1, FPR3, SF3B6, ITGB2, SERPINA3, HSPB6, PAK4, C11orf96, PLS3, LGALS3, GABRP, LRP4, DEFB1, CLIC4, PMEPA1, PPFIA1, RACK1, TRPS1, IGF1R, ARHGAP45, DSC1, POLR1D, TCF12, SPN, ICAM1, TMEM37, RAB5B, TAPBP, COL17A1, CORO1A, PEDS1, ADK, PANK3, ETHE1, EN1, ACSL3, HSPA2, SLURP2, LAMP2, EPHX1, MARCKS, MRAS, NFE2L2, IFFO2, RGS5, FN1, STON2, CD247, GALNT7, LCE1C, NECTIN4, METRNL, SLC46A2, HLA-A, WWC1, IPPK, PTGER3, S100A11, FAM89A, CTTN, MT1E, TP53, SNRPF, SOCS1, DNAJB1, PTK2B, ACSL1, CAT, SLK, PPARG, EFNB1, SLC25A39, CLIP1, SLA, HLA-DPB1, ELOVL1, AJUBA, FUS, S100A1, SOD2, LCP1, ARID5A, UBE2B, PPARGC1A, SVEP1, MBD2, HIF1A, SBSPON, KANK1, CCN2, PTPN3, TNKS2, KIAA1671, HLA-DOA, ARPC1A, COX6C, DKK3, CLDN3, LETM1, ARG1, MYO1G, MMP14, H4C3, INAVA, FGD3, PDLIM3, IFI30, MST1R, TWIST2, WFDC3, ETS2, COL6A3, ATP2C2, MTFR1L, RNF126, TMEM123, CPE, GABARAP, GRB14, ERGIC3, CD14, UQCRB, PLIN2, ISG20, DYNC1H1, SERPINA12, H4C1, MAPK13, USP22, KDM2B, GLUL, OCLN, SERPINE2, DDB2, RHOF, SCO2, ARL4C, KCNN4, FGFR2, LAMA4, COL6A1, CALHM6, ZNF532, RASEF, ATP1B1, APOE, FKBP10, TAP1, DUSP14, GIMAP5, PLEKHH1, RUNX1, MARCO, EBNA1BP2, HS3ST3B1, ANXA2, ATP5MF, NOTCH3, LGALS7, DEGS1, RHBDL2, IL17RE, CLEC14A, MIMS2, SERPINB13, ADAMTS2, COX7B, RASD1, PPP1R14C, EPCAM, CD34, PTK6, ARLN, SHF, C1QTNF1, SCARA5, PMEL, P2RY1, AHNAK, STARD5, PLP2, SEMA4B, SH3BGRL3, CRYBG1, CLUH, KRT7, PDIA6, TNS3, ADAM19, SERPINB5, CAST, LCE2C, CNP, CXCL12, ADGRG1, ADIPOQ, LRP1, PPP2R5C, NHSL3, ALDH3A2, STAB1, ASPRV1, DLGAP4, ITPR2, IL36G, SLC47A2, TIE1, FOXP1, PLAUR, PLA2G2A, BNIP3L, KLHL6, ISLR, IVL, RERE, HNRNPA3, TRARG1, UBE4B, AP5B1, ANXA4, FCGR2A, MPZL2, PLXNB1, PLBD1, CRACR2A, PHF10, NDUFB9, CDC42BPG, IP6K2, GJB2, BNIPL, PDGFRB, MFGE8, IKZF3, FKBP5, ZMYM2, TFAP2A, GPC1, TIMP3, AGPAT2, IL21R, PERP, LHFPL2, RNASE1, TRIM2, RHOA, IL37, CFH, CD84, DSP, BMP7, LMO7, MPST, CX3CL1, ACTR3, CEBPA, EPHB4, C1S, NOL3, AIF1, EFHD2, ALOXE3, KRT6B, NTN4, ITGA9, NRP1, FZD1, ARHGAP4, EIF3L, IKZF1, NUCLEOLIN, NONO, NBL1, PPFIBP2, CPXM1, CKB, DSG1, RDH12, KRT2, CAMSAP3, ATL2, CCL18, FAM174A, CAV2, EIF2S3, SNX10, MUCL1, PLIN5, HSD17B10, PLXND1, COX4I1, PADI2, MIF, EGFR, WEE1, PGD, FLG, TNFRSF25, HLA-F, FAM167A, NME1, CYLD, AGPAT3, HSPA1B, FMO5, COL4A5, SAMD5, SMAD2, SASH3, RAPGEFL1, RNF144B, LMNA, NINJ1, ABI3BP, CLEC2D, ANP32E, NDUFA10, H3C10, CTSH, CCDC88A, PCMTD1, CAPZB, SLC15A1, ANP32B, PNPLA2, MAPRE3, ABHD5, ARHGEF4, FTL, FZD6, RAB40C, FARP1, GSDMC, RAB38, PRAG1, CLDN5, ID3, FAM43A, ITGA3, NFE2L1, GOLGA7B, ACAP3, ARHGDIB, SORBS2, HADH, ADM, LAMB2, WARS1, ELOVL7, SACK1F, CA6, DSG3, ANXA7, CRCT1, BICDL2, TMEM176A, ZNF219, COX5B, SACK1G, KCNK5, TGFB1, SOSTDC1, MX1, RAB3D, C3orf52, TTC39B, PMVK, MMP28, SPARCL1, SPPL3, VSIG4, ADA2, CYB561A3, NSG1, DLG5, ARL4D, RBP4, CBR1, IL33, SLURP1, MALL, ATP5MG, EIF4A1, ITPRID2, EID1, VWA2, AGAP2, YWHAH, KRT80, ACTG2, TNFSF10, EMILIN2, ALS2CL, CRISPLD2, LASP1, PLEKHN1, SYT8, SKAP1, EFNB2, PPP3CA, SLC1A5, DDX17, FILIP1L, TP53AIP1, TUBB6, EIF4B, PDLIM4, GLO1, GIPC1, PHB2, SDCBP2, CDH13, TRAF3IP3, IRX3, TIMP1, GRN, GIMAP1, KLK6, VGLL4, SLC25A3, PITPNM3, XRCC5, ID4, SLC39A8, PLEKHG3, TRIR, NHP2, NECTIN1, TMEM54, CDC42EP1, MVD, TINCR, DAG1, LMOD1, SACK1H, CCDC8, MAT2A, EEF2, CD74, NFKBIA, H4C5, VAC14, PCDH7, CLCN7, TIMM13, ERP29, CLEC3B, GMFG, DNAJB2, ACTA2, MBOAT2, S100A6, RASGEF1B, DAPK2, BEX4, SLC25A4, ELOVL4, CCT3, LMO4, IGSF6, HBA2, THBS1, LGALS3BP, MYO18A, IFI44L, KLK9, C2orf72, ME1, HDAC5, LPL, RTCB, ACO1, CXCR4, EXOC6B, AGAP3, RILPL2, JAK3, BSG, LCE3D, NIBAN2, ZBED1, CTSL, SERPINB12, EIF4G2, PSMB2, MAP3K6, FAXDC2, PLEKHA7, CALML5, PRR15L, CDC42EP4, CLDN7, SNX20, KLHL21, S100A7A, EFS, MYC, GPR157, EPPK1, PSMB4, GBP5, FOXN3, GNAI1, MYO6, VAV1, FXYD3, PPP1CA, NEBL, EGLN3, SSU72, KRT79, TUFT1, MLF2, AHR, EIF5, NABP1, CCL19, NFIB, MYH9, CHMP4B, RAPGEF1, AQP5, TENM4, WDFY4, MMP9, RNH1, UBE2H, DCAF7, POU2F3, H4C2, HSPG2, ZBTB7C, AOX1, SH3BGRL2, WIPF1, HDGF, WNK1, FAM13A, MACF1, PCP4L1, LRIG1, AP2S1, SELENOM, TAF15, CNBP, IRX2, CYP27A1, CD63, AHNAK2, SLIT3, AQP3, SEC14L2, MATN2, SPNS2, SRSF2, CTSD, RHOJ, CD46, IGFBP7, VWF, PCDH1, EXT1, COL3A1, RRM1, TSPAN3, ZYX, PYGB, KRT23, OLFML3, LGALSL, TCEA3, CTSS, C1QC, HINT1, UBD, ISG15, OS9, CSDE1, TP63, VAMP5, BAP1, ACOT7, CRABP2, PPP1R1A, MYL9, DEK, KRT1, MFSD2A, TRIM28, NAPRT, GABARAPL1, G0S2, KLK5, HOPX, FGR, SNCG, HK1, ATP5F1A, FGF22, DDX39B, CLSTN1, HSPA5, KRT78, CYBC1, KRT77, POSTN, OAS3, B4GALNT3, ARPC3, TMEM98, LCP2, EEF2K, HLA-DRB5, TBC1D10C, H3C8, LAMP3, COMT, DTNA, CHP2, PSORS1C2, SLC31A2, SSBP3, COX6A1, MYO1C, TMBIM1, YWHAG, KDSR, BEX3, CLTB, ARHGDIA, FOS, SOX7, FMNL1, IGSF8, BOC, XBP1, UQCRQ, TOLLIP, NAPA, F13A1, UGP2, SFRP1, PSD4, GREM1, SH3RF2, OLFM2, CNN1, NET1, HLA-DPA1, CHCHD2, CORO7, CHIC2, QSOX1, CWH43, LRATD1, MINK1, CSK, NDST1, RDH13, VDAC2, GFRA1, AKAP12, IRF1, CCL21, PDLIM7, C12orf57, TMEM184A, CITED4, ITGB8, EIF4H, H2BC9, PTPN1, PSTPIP1, SON, TNS1, CIDEA, PTMS, CYSRT1, PARD6G, SC5D, H2BC3, CNFN, CENPP, LIMK2, VPS13D, EPHA4, LCN2, ECSCR, ANO1, GALNT11, BLCAP, ACADVL, UBAC1, OBSL1, STX6, NDUFA1, HNRNPU, F3, PGRMC2, SCGB1D2, GNLY, HPGD, SDCBP, LYVE1, SLC7A1, LTB, SLC4A11, GOT2, DGAT2, ATN1, CELSR2, MAPK8IP3, SERINC2, TSC22D3, KYNU, PBX1, LPIN3, GPD1, PEBP1, CYB5R3, GJB3, KRT16, CLEC2B, PTK2, BCAP31, RGS12, FBN1, MAN2B1, IMPA2, SELENBP1, IL3RA, LGALS2, ABCA8, CLEC2A, PPP1R9B, ATP6V1C2, STAC2, TNN, RARRES2, AACS, PPL, TLE2, SULT2B1, HSPB1, ELMOD1, SCEL, CGNL1, ALYREF, KPRP, TUT7, PILRB, ACKR3, GUK1, DUT, POLD2, ARHGAP30, MMP1, RAB7A, SLC37A2, ASPH, HLA-DMB, EHD2, H1-4, GPI, TGM2, AAMP, VEGFB, HAS3, HLA-E, SHISA2, ECHS1, CYP1B1, MAP7D1, PPP4C, GLS, FHDC1, DPP9, MXRA8, PSMB10, STK39, DDX5, CLEC7A, MOB1A, CALCOCO1, H1-10, PITPNA, ATP6V1B2, H2BC15, SLC40A1, ELOVL5, FAT2, MAP1B, CNDP2, PTGS1, TXNL1, NFATC1, NMU, SDC4, FAM110C, HMGB1, LAMB3, SLC25A12, GJB5, HR, STAT3, ALDH3A1, JCHAIN, TENT5B, TSPO, CD207, SEPTIN1, HLA-DRB1, ITM2B, PATJ, CERCAM, GPX4, CPM, DUSP1, GSTO1, GPX3, FLNA, PEA15, MGLL, DAB2, SELENON, KIAA0513, ETV6, WNT7B, CYBA, NBEAL2, PSMA5, HYAL2, ETS1, H2BC5, RAB11FIP1, ZNF185, TCEAL9, CIITA, EHD1, OCIAD2, NPTN, NCKAP1, BIN2, PYCARD, FABP5, STX11, PSMC3, FZD7, JUP, NR2F2, MGST3, TMEM40, CMTM6, SERPINB2, RAB11A, H4C8, LTF, CLEC10A, P4HB, SUSD4, SAMD1, PRF1, PHLDB2, ARHGAP32, EBPL, WAS, KCTD15, ZKSCAN1, SELENOW, MLLT6, TBX1, NGEF, RAB18, ATP5PD, ESRP2, PACSIN3, EGR1, KCTD1, PSAP, PLCH2, ST6GALNAC2, LDB1, FARSB, YPEL3, LTB4R, SRRM2, FBLN1, CCDC3, NDUFS6, IFI6, ARPC5L, CCL14, FABP4, GRHL1, COX7C, ARRDC3, H3C11, OBSCN, KRT75, DNER, CD55, PHGDH, PLEKHA1, EPHB6, LAPTM5, ATOX1, WSB1, KHDRBS1, INPP1, NFAT5, ERBB2, COL1A2, IGFBP4, EPHA2, ELAPOR1, MELTF, STOML2, MAOA, CD109, FADS3, GBP4, CSF2RB, MYLK, SPARC, DEPP1, BOK, STK17B, SCRIB, PNRC1, KRT10, SHROOM3, IDH2, SLC44A2, HIP1R, PTBP3, CCDC120, DIO2, KCTD12, BAG3, ZDHHC3, CLPX, RHBDF2, RHOD, COQ4, BTG2, UBXN6, SYNE2, NCKAP1L, NAB1, HNRNPUL2, SREBF2, NME2, AGRN, SLC61A1, TC2N, LCE1D, PRKX, CHMP1B, IGFBP3, CTSC, IRX4, SPOCK2, CD3D, MCM4, HERC6, CASP14, ACACB, TACC2, KLK7, DAAM1, CIRBP, ALDH9A1, EPN2, NGFR, LTBP4, CANX, TRAF1, ITGB4, LAMTOR4, RNF187, SLAMF7, TNF, RAC1, ADAM15, CD3E, ZDHHC9, CDC34, PSAPL1, SLC13A2, SERPINB7, SEPTIN6, EMP1, IGSF3, SACK1A, PLEKHO1, TMPRSS11E, EMP2, TGM3, NUCKS1, UBA1, DSC2, ZBTB7A, HLA-DQA1, TENM2, DUOXA1, RTL10, ARHGAP25, KDM5B, OGFRL1, CLU, NES, M6PR, PRPF19, TAGLN2, CRIP1, HECTD1, JUN, SACK1C, IL20RB, ARL6IP5, ARRDC4, MT1X, SLC15A3, PHLDB1, KRT15, SLC11A2, CAVIN2, TGIF1, KLHDC7B, EPHX3, BNC2, RNF225, SOX9, EIF3A, CDV3, FHIP1A, FERMT3, RCAN1, SOAT1, SHANK3, BCAM, SOX10, IVNS1ABP, PSMC5, ALOX12B, IL4I1, C2, MDK, MOB3A, BCL2L2, DGCR2, CPVL, CD93, LAMA3, IL2RG, NAP1L4, CREG1, APOD, C5orf46, DDX3X, CSTB, NCOR2, EVPL, STK4, FAM162A, SLC35F6, ARHGAP23, LDAF1, SLC12A2, TNFRSF19, BIRC3, LIMS2, LCE2A, MT1G, PIM1, IL1RN, PFN1, CREB5, UBB, GAS6, CYP3A5, MT2A, CD37, EFNA1, LILRB2, DDX60, ELF3, LAMP1, ARHGEF1, CD40, CALHM5, CAPNS2, LDOC1, NFIX, SMG1, GJB6, KLK10, BAIAP2, VAV3, GLIPR2, GRHL2, TP73, CTNND1, INSR, NDEL1, GALNT1, ATP6V1A, DNASE1L2, BLMH, MMRN1, SPTSSA, LCE1A, UGCG, ENC1, PDE9A, HSPB8, LCK, SELPLG, ERF, GALNT6, MOB2, CTHRC1, NTRK2, HES2, KRT8, EPS8L1, FCGR3A, HMG20B, SYNGR1, IL32, DNM1, SLC6A9, PHKA2, DMD, CHMP4C, SVIL, ECM1, LSS, ADGRL2, FAM107B, SCNN1A, MYD88, UCP2, SLC12A7, TLN1, SEMA3F, THEMIS2, JPT1, F2RL1, PRSS8, CEP170B, LY6D, IFITM1, ANKRD35, ANKH, FAM110A, TGFBI, CYBB, NPY1R, ANO8, CHI3L1, CD248, FYB1, PKD1, IRF8, CAPRIN1, TLCD3A, MLPH, PAICS, GATA6, ERBB3, LCE1B, AKNA, MEX3D, ZDHHC5, PTGES3, DHX15, SEMA4D, PHLDA1, GDPD2, HNRNPAB, GPNMB, TMEM134, CKAP4, PLXNB2, KRT18, IL2RB, TGFBR2, HMGA1, SPTBN1, SPRR2D, ZMAT2, ARHGEF37, MOV10, TMPRSS13, SULF1, ST14, CYB5R1, LRRC26, CASP8, MAPKAPK3, C1QB, CALM3, C1R, ZFP36L1, LY6E, ACER1, MNMIP1, ARHGAP40, LRRC32, TTC22, C6orf132, GFUS, RNF227, IGFBP6, AZGP1, MYO5B, SEC14L6, CCN5, ABLIM1, DDR1, LAT, LCE2B, ANAPC16, UNC93B1, AMOTL1, ASAP3, EPB41L4B, EIF3I, RORA, ECHDC2, WFDC5, EFNA5, H1-0, MRGPRF, RIPOR2, ELL2, TIMP2, RUVBL2, ACAD9, LIFR, GOLGA4, TPPP3, ARPC4, ESPN, TREX2, TLE5, H2AC21, VCAN, TFAP2C, PLAAT3, GTF2IRD1, DOK4, MARCKSL1, LGR5, LYPD3, AKR1C1, MCL1, RAB5A, PRKDC, CDH1, LCE5A, VPS36, EIF3B, EFEMP1, CD6, S100B, COX14, RXRA, GABRE, TUBB2A, JUNB, FBLN2, SYNPO2, MAX, C1orf21, PLA2G4D, PUF60, F11R, ETV7, TPD52L1, MACROH2A1, RCN2, LMO2, ZG16B, PTPRF, ZEB2, GCLM, PLA2R1, ABRACL, PYGL, IFITM2, PPIB, S100A8, CLDN4, PLXDC2, CENPB, TNXB, NUPR1, VSNL1, RHPN2, GBP2, PTGIS, SPINT2, ENTREP1, SESN3, LIPA, SAMSN1, BBOX1, APOC1, KLRC3, ARF3, KLF4, IRF6, PLEKHO2, PRRC2B, CAVIN1, RBM3, IDO1, SAT1, SERBP1, ITGA6, EGR2, AQP7, ILF3, SPRR2G, KLF13, RCSD1, TGFB1I1, EPB41L1, CRACR2B, PPM1G, SPECC1, CRIM1, CCDC80, SLC25A23, TRMT112, IER5, PFKFB3, KLF5, THY1, NIPAL1, FBXW7, ROBO4, PIK3C2G, CHCHD10, SLFN5, MCF2L, CLDN1, MEA1, ZNF101, GAN, TM4SF1, STARD10, GNAS, GNL3, MFN2, APP, KTN1, SH3BGRL, TRAF7, ATP5MC3, TRIM29, SIGMAR1, CLCN3, PARP9, NIPAL2, TMEM63A, B2M, NDFIP2, HOMER2, TM7SF2, CAMK2N1, ATP2A2, MAST4, NAGK, JPT2, C1QA, SPRR5, SLAMF8, RSL1D1, H2AC8, GJB4, HNRNPA2B1, SLC16A10, TCF7L2, DEF6, TGM5, EIF4G1, SPTLC3, ATP5F1E, ATP6V0A4, IL36RN, C12orf75, ANGPTL2, OLFML2B, AADACL2, NRARP, BCL11A, ABCD3, SELENOP, APRT, S100A10, C21orf91, SYTL1, ADIRF, H2BC17, TACC1, VWA1, NUDT21, PLEC, TAGLN, EIF3K, CDHR1, ADAMTS15, PRSS22, VANGL2, EPAS1, SMAD1, ANKRD11, BCL2L11, SMCO4, CBX6, SRM, THBS2, EHF, STUB1, KREMEN1, ANXA9, SBNO2, CARD14, MAP4, NHSL1, PDK3, FST, TYRP1, C1orf115, CLDN8, PSMD11, LITAF, CD36, TACSTD2, TRIM7, RAC2, BLOC1S2, PSME1, CASK, PALLD, GSDMA, ATP2A3, TPM1, PODN, POLR2A, SYNM, RNF152, PCNA, SSRP1, TNFAIP2, CLIC3, COPE, TMC8, SMPD3, HNRNPLL, ITPR3, ADGRB1, NIPAL4, PIK3CD, SCPEP1, STING1, NUP62, GSTA4, IGSF9, DHRS3, GBP1, HIVEP3, PPP1R3B, PCBP1, PROM2, COL4A2, SBSN, PRXL2A, CDC42SE1, A2M, TPSB2, PCOLCE, SGK1, S100A4, HTRA1, ADGRL3, EIF4A3, GID8, CTNNBIP1, SLC31A1, WDR45B, SPRR1B, LGR4, SQOR, JAG2, EIF6, CD68, H4C4, SLC39A6, BST2, CRIP2, GPAM, LRCH4, NRP2, LUM, DIP2B, SOX21, FLT4, FXYD6, DCN, ILF2, GP1BB, RNASET2, TAX1BP3, GPRIN2, SERPING1, CDC42SE2, COL5A1, PTGES2, GAS1, PRRC2C, TRPM4, HES4, GDI2, PTPN13, CAPG, COL7A1, CSE1L, AEBP1, SLC43A2, COXFA4L3, CRYAB, IGFL3, LHX2, MTSS1, KLK8, IDI1, NDUFA11, GNAI2, ATP5F1B, MSRB1, FNBP1, KCNAB2, FCGR1A, HERPUD1, KREMEN2, NAA20, FGL2, COX8A, TMED3, TFPI, IGFBP5, CALD1, ANO9, TSKU, MEIS2, TJP1, WDR26, GOT1, ATP5IF1, PI16, CTSV, QKI, DYNLT3, LSP1, CTSK, ATP11B, MICALL1, ARPC1B, HLA-DQB2, PDLIM2, ADGRE5, HLA-DMA, TWF1, FGFR3, DST, TNS2, RAMP3, CERS4, RASSF4, C19orf33, PPM1M, BCR, MYO1F, ORAI1, SEPTIN5, PAQR7, FTH1, SET, VIM, TIAM1, S100A16, PAWR, PECAM1, EEF1G, EREG, AKR1B10, FARP2, FBXO27, ATF5, TAP2, PIP, DYNLL1, MDH2, TCF20, PLTP, VDAC1, CBLC, CFLAR, FOXO1, RAB25, CDC25B, BGN, THEM5, MYO15B, COTL1, NPC2, CSNK2A2, TBX3, PSMB9, KHSRP, VAMP8, IRF9, CAPNS1, ZFP36L2, PSMD8, PKP1, LCE6A, AKR1C2, AP1S1, CTNNB1, CCT2, SORBS1, DACH1, GJA1, KRTDAP, VASH1, EDEM1, SPINK5, TSPYL1, CNKSR1, TNFAIP8, DEGS2, MAP7, HSD11B2, BACC1, SLC25A11, PLIN4, MKNK2, ESAM, TNC, COL15A1, ACAP1, ITGA2, SERPINB9, DGKA, SRGN, DCD, NFIC, MTUS1, CLIP4, PTGFRN, CYRIB, MCAM, RHOV, OSBPL2, RNF39, CFD, APCDD1, PSMA4, FREM2, CYTH1, CCL5, PLEKHG5, PRR4, IL31RA, TFDP1, ACP5, DHCR7, PRKCI, PSMB7, FXYD5, HCLS1, STAB2, NFKB2, GATM, VAT1, SDR42E1, RBP1, CLIC1, TPM2, TXNIP, MRTFA, GRB2, DDX1, CXADR, MLANA, KLRK1, PPFIBP1, SEPTIN8, NNMT, VIPR1, XRCC6, BSPRY, COCH, VDR, RASAL1, ITGB1BP1, CD4, SUN2, GNAI3, H3C4, NKG7, PLAAT4, SCARB2, CD99, ANGPTL4, SIPA1, RETSAT, TGOLN2, SEMA6A, NPEPPS, HNRNPA0, DDRGK1, ECHDC1, LONRF1, GTF2F2, SORBS3, SMAP2, SHC1, FZD4, APOBR, CTSZ, CDKN1A, HS3ST6, TMBIM6, DENND2D, GNG11, AMD1, NCALD, TMEM154, EIF3G, CCND2, TALDO1, PITHD1, GZMA, HSP90AB1, MRC2, PLPP3, CD82, GM2A, DDX21, SOD3, GRHL3, CD151, TRA2A, FCGRT, BTG3, CEACAM1, DLX3, DYNC1LI1, SPRR2A, APLP2, MSN, CAVIN3, CDSN, CST6, EIF4A2, GLTP, COL6A2, TMEM59, HRAS, GNA15, IER2, ESRP1, TCP1, EEF1B2, NDRG1, PIK3C2B, SGPP2, S100A9, SYPL1, PKP3, SDR16C5, PGRMC1, CRYBG2, CASZ1, CA2, CCT5, EXPH5, CD274, LILRB5, PLCB4, SACK1B, UQCRC1, SLC44A1, GGT5, CCDC85C, VCP, PLPP2, ATP5ME, WNK2, CSAD, CSPG4, NOP53, GPSM2, RARRES1, TINAGL1, TMEM238, PPP1R1B, CNOT12, ENTPD2, SNAI2, PML, RNASEK, PGAM1, SIGIRR, APOL1, TOB1, PRDX6, STAT1, KIF1C, HEBP2, CCDC71L, FDFT1, PPDPF, RAB14, MAP1LC3A, SH3GLB2, SLC2A4RG, RIPK4, EZR, TFF3, VOPP1, IDE, HMGCR, CXCL11, AFMID, EGFL7, ELN, BAG1, TK1, TNFRSF1B, LARGE2, SEPTIN10, HSPA8, MPEG1, EHBP1L1, ARGLU1, CDH3, DRAP1, FOXA1, LAD1, MFAP4, LYZ, SLC38A2, DSC3, GATAD2A, CPA4, ASAH1, ANK3, EPHB3, ENG, KDM6B, GCH1, PTGDS, SEPTIN2, WFDC12, SERPINB8, MCM5, MGAT1, TGM1, CES4A, ARRB2, PRR13, SQSTM1, COL1A1, ATP1A1, PDZRN3, FCER1G, ASS1, POF1B, NR1H3, MCTP1, ATP6V0B, ITIH5, PSMB1, PLK3, TRAF4, CHST2, CAPN2, COL5A2, PHLDB3, GRAMD1A, SPINT1, PRPSAP1, CPEB2, FSTL1, TUBA4A, CCR1, DUOX1, AURKAIP1, GTF2I, WNT4, H1-5, HLA-DRA, SH3BP1, LOX, BNC1, MPP7, H2AJ, SRC, MMP2, PRRX1, KLF10, PDCD4, MCUR1, HNRNPR, ARHGEF19, SNRPC, GSN, DCXR, ARAP1, ADCY4, LGMN, ANXA5, ST3GAL4, LAMB4, MFAP3L, EMP3, ACTN1, OAZ1, CD81, CD96, MFAP5, TSPAN8, PPP4R1, PLA2G4B, ARPP19, SH3BP4, TMSB4X, PTN, DOCK8, PFDN5, SLC2A1, FMOD, PMP22, FASN, NOC2L, CDH5, KIFC2, TMEM45A, PRDM1, S100A2, ELF5, GSTP1, UBA52, TRIM22, PAMR1, ATP5F1D, TMEM86A, IMPDH2, APEX1, VASP, CA12, APOL3, ANXA3, PNLIPRP3, MYO10, AFAP1L1, CENPT, PSMB6, KIT, TMED10, COX6B1, HSP90AA1, PLVAP, PDZK1IP1, CSTA, ADAMTSL4, ULK1, TYROBP, RAB5IF, INO80B, CALR, MAP4K1, ADGRA3, PLA2G2F, COL4A1, MYH14, UBE2L6, LIMD2, PRNP, SMPDL3A, CD9, ALDH2, ACP3, RALBP1, YWHAQ, SF3B5, TET3, REEP4, TNIP1, GIMAP4, ACKR1, CARD18, PPP2R3A, CELSR1, KLK11, DNAJB6, RNF213, SOX4, YOD1, TTLL12, KANK2, MAB21L4, DDIT4, RAB7B, TPD52, PTPRC, NUB1, PSMB8, HMGCS2, C3, DBNL, CAV1, CLMP, ID2, NDRG2, TCIRG1, QDPR, PABPC1, LIPE, POR, MS4A6A, H2AC11, LAP3, KRT14, PPP2R2C, ITGA7, MBNL2, PRSS23, FAM193B, SDC1, SPRR4, TOM1L1, ID1, FOXO3, PGM2, PAK6, LAIR1, ATXN7L3B, RHOB, NR4A1, LIPK, DCTN3, IGFLR1, TRIP6, H2AC7, SIK2, MVK, SPATA13, IRX5, CST3, CCR7, NDUFS5, TRIM8, LBH, NPDC1, LYPD5, ARHGAP9, OAF, EDF1, NRDC, FSCN1, SELL, TBC1D8, PPIF, SH3RF1, HNRNPC, CYP4F22, ZNF254, U2AF2, UBC, NDUFS8, RARG, AHDC1, ZNF598, ORMDL3, TOMM7, POU3F1, EPSTI1, PARD3, CAPN1, SERPINF1, SRSF5, IFIT3, DAZAP1, CCNI, RAB10, PPP1CB, LRP10, PALMD, PREX1, PLD3, SLPI, KCNK6, BDH1, CDH11, PLA2G4F, S100A7, FCER1A, FOXC1, COX5A, SLC26A2, UBE2E3, GGT6, H3-3B, LAMA5, ZNF750, DAB2IP, FERMT1, SFRP2, UNC5B, IL7R, TMEM176B, APPL2, AQP1, TMEM79, CTSB, KLK13, LPXN, RAET1E, LLGL2, ZBTB44, CTNNA1, G3BP2, ITGB1, PTPRZ1, KIAA1217, IFI16, HNRNPD, PARM1, TRPV2
